Paper: PMC10894237 (part 7 of 23)
Gene lists read by software from the paper's tables and supplementary files (Rummagene). Names were converted to human gene symbols, whatever the organism studied; row order is not kept.

Column: 41467_2024_45902_MOESM10_ESM.xlsx-Tab3_GSEA_GMT_Gene_Set-Unnamed_48
Genes (269): SLC25A23, RPS27A, MID1, HSD17B14, FRMD4B, CYC1, HSD17B8, MAGOH, BUB1B, ANXA10, DGKD, PSD3, IDE, PIPOX, PTPRE, P4HA1, GSN, GPHN, ABL1, DDX5, GADD45B, CARS1, NFKBIB, GALNT1, EPHB3, TMTC1, CALM1, RPS27L, GLRX, KRT86, ATF3, ARHGEF3, TLE3, IER3, E2F3, SMNDC1, RC3H1, LARP7, RALB, IPO13, SLC7A2, MC4R, KRT15, EXD2, PFKFB3, UCN3, SLK, CD9, DHRS2, CDK5, EPHB4, EIF5B, HOXC13, SLC12A2, ANTKMT, HERPUD1, ADH1B, CAV2, INSR, TAF6, OTOG, STOX1, ASS1, GPNMB, MGAT2, SPOUT1, ILRUN, SKIL, TMEM9B, TEK, TMEM87B, NAALADL1, STX16, RGS13, FCRLA, NDUFB5, LIAS, PDGFRL, SPTBN1, PDE4B, COX6C, PDGFA, CARD16, CDC50A, ATP6V0E1, C10orf53, RPL7A, DDX41, MTCH2, RESF1, CD82, DHFR, IVNS1ABP, MPP2, CDC7, PFDN2, RRP12, CKAP5, HMGCS2, MALL, KRIT1, SACK1D, PRKN, TRIB2, PSMB9, BPIFA1, MMP9, LBR, CDC42EP5, ADH6, DDX31, VPS35, PSMB1, TYMS, GSK3A, ARRB1, VIM, TMPRSS7, PPRC1, KIF4A, PPP2R1B, PPP1R8, DIDO1, POLR2F, CALM3, SPRED2, MICOS13, PLOD1, MYH3, ATP2A1, ZBTB18, NRG1, GNPDA1, ID1, ACKR3, ANKRD46, FAT4, CAMK2A, TRIM2, TSSC4, CXCL2, CLIP3, CCND2, EPHA7, ST8SIA1, TMEM202, ANLN, SLC16A1, CCNF, NDUFB3, SPAG5, HES7, PCDHB10, COQ10A, TAGLN, CLMB, ANAPC10, FAM3D, CEP57L1, SYNPO2L, SMARCA4, CCPG1, CSNK1G2, MYOM2, SH2D4A, BMERB1, IGFBP5, TSKU, B4GALT2, CAPN6, DENND3, IGFBP3, PPWD1, BCL3, DDIT4, TPGS1, BBX, WNT9A, KDM5B, DDIT3, ALDH3A2, EIF4B, LALBA, RPL22, FARSA, MTHFD2, ADO, FABP6, PSMD8, CTNND1, CHAC1, FADS3, CGGBP1, GFUS, MEAK7, QDPR, NCOA7, CAPZB, RAD52, ELF1, KDM4B, SNCA, EPPK1, JAG2, ANKRD16, FHL1, PABIR1, KMO, EPHX2, CLU, DCLK1, PDGFRB, NR4A1, ELMOD1, EFHC1, PHPT1, PTEN, POU4F1, ACACA, SART3, GFI1, MGST2, SYCP3, DDAH1, CES2, ZNF554, TSTD2, TRIM25, OLFML3, OLFML2B, OMD, VGF, ZACN, CCDC137, TGFB3, BHLHE40, APIP, ACLY, GPN2, LDHA, GPR158, PABPC1L, SFXN3, DNTTIP2, CPE, KNTC1, HNRNPM, SEMA4C, TPSAB1, ADD3, PDAP1, GJB3, GTF2H5, STARD4, CITED2, NFYC, HMGB2, HMGN1, IFI44, CXCL8, PCDH7, TSC22D2, ASL, TNFRSF13B, ANXA11, MIGA1, DBF4, MCTS1, DCN

Column: 41467_2024_45902_MOESM10_ESM.xlsx-Tab3_GSEA_GMT_Gene_Set-Unnamed_49
Genes (261): ACAT2, COL16A1, TAF6L, FDX1, LGALS3, PIP4K2B, MMP7, EXO1, TAF4B, E2F3, VCAN, ARF1, PTK2B, HCFC1, CNN2, SEMA3B, GPM6B, SETBP1, MRAS, SLC1A5, XIAP, CDC6, ATP7B, ANGPT1, MUTYH, GRAMD4, COXFA4, ACTN3, MOV10, TFAM, DEPDC1, LPAR4, CCR1, HNRNPAB, ZNF486, PCIF1, POLR2G, CAMSAP1, HK2, KAT2B, STC2, KCNJ2, GALNT2, R3HDM4, FAM107B, SLC38A3, IFNGR1, PPL, IL20RB, SH3GLB2, LGALS1, IGFN1, PVR, C17orf58, ARRB2, ANAPC11, HS6ST3, CLEC2B, IQSEC3, ADCY9, NOS3, SDC1, AP2S1, SELENOP, ALG1, MTX1, ERH, TXNRD1, MT1HL1, NCKAP5, RNF24, CENATAC, TM4SF18, C11orf71, CADM3, KITLG, HPD, PRKD1, PIP5K1B, MOXD1, ARL4C, CLDN14, NR4A1, NTPCR, NDST4, SLC7A11, FGF4, COL11A1, ZFYVE16, CPLX1, PSMA8, GDF15, HNRNPA2B1, ISG20, EPO, SDC2, MAP3K6, CARM1, ZBTB32, ALOX5, PTEN, LMO4, UBL4A, PRRC2B, CSNK1G2, SRSF7, COL1A1, CHCHD7, ACKR3, GNPDA1, HELB, NHLH2, SDCCAG8, NHERF2, LGALS8, RPL23A, EIF4A3, JAK1, BACE2, BDKRB2, DNMT3B, RUVBL2, GKN1, DUS3L, ISL2, NUDT11, ETFA, CTNNA1, STYK1, CDIPT, DUSP7, MT1G, PGK1, CFP, LOXL1, CDH3, DRP2, DLGAP5, NDUFA6, CYTH2, DHX15, PMEL, SOCS5, CCDC88C, CGNL1, PDLIM5, NXF1, STX4, PKMYT1, WWTR1, ARSG, CKM, ERBB2, GPRASP2, KDM5C, LMNB1, KCNN2, GALK1, MELK, MLF1, BCAS2, VEGFA, BPIFA3, INSL5, DUSP1, USP22, MARK3, LMTK1, PHKA1, IER2, EREG, ID1, COP1, DKK2, TGFBR1, LARP4, DKK1, NOTCH3, DUSP6, ARMCX1, NAP1L2, THEM6, IGFBP5, LCP1, SEL1L3, EVX1, CAV3, VAMP4, CLTC, PSMB10, ATP11A, CASP1, NDRG1, ASRGL1, CDK5RAP2, ZSCAN5A, KIF15, VPS50, IRS1, JAG1, PIK3CA, NDUFS2, TICRR, PRRT4, KBTBD2, CHML, EIF4G1, POLR3H, ZCCHC24, TRIM58, SRPRA, IFT25, ABL1, NDUFB4, PALMD, TMT1B, MYL11, HNRNPM, LCK, CYB5R3, MYO18B, TYMS, CDK5R2, MBD3, SLC2A3, INSIG1, GBX2, TWIST1, ERCC1, SLC24A3, ETFB, CCDC15, EYA2, RFC3, GSN, TAF9, NBN, GULP1, NIPAL3, TSPO, WTAP, NUP188, CSNK2A1, CCNG2, SPIB, MICAL3, LDHB, RBM3, CXCL10, XAF1, UNC5B, SHCBP1, PPIA, EXOC6B, DDX50, PHLDA1, SESN1, GNG2, CPNE7, KLRF1, TCAP

Column: 41467_2024_45902_MOESM10_ESM.xlsx-Tab3_GSEA_GMT_Gene_Set-Unnamed_50
Genes (259): SCAMP1, BMP5, NOLC1, NCAPD3, TPX2, NCAM1, DLG5, SSR3, IFNGR2, NDUFB1, GGNBP2, DHX36, PPTC7, TES, TEAD2, RNF2, PTK6, RELL1, KDR, RBMXL1, APPL1, WSB2, MTX2, PARM1, PGAP1, MARCKS, CUL5, MET, HMG20B, DNAJA2, TSPAN7, SLC1A6, SSR1, DDIT4, SLIT2, GRIN2C, RBM28, DSCAM, CD34, RNPS1, PCP4, BUB1B, TJP2, CBL, MKNK1, GSK3B, DENND4B, SMAD7, BDNF, ELOVL6, LRRC8B, PHLDA1, LRP8, POLR2H, CREB5, TNF, JUND, DEPDC7, PPP3CB, NNT, SSU72, EYA1, CST7, EZH2, GPSM2, MADCAM1, SLC38A1, SMARCA5, GOLGA8B, PRC1, SNX22, CRMP1, ADM, LAS1L, CHDH, PRRX2, CDK6, ALG14, MAP1LC3B, ZNF408, FECH, LRRC37A3, KRTAP2-4, GTF2A2, FCGRT, GJA8, NEDD9, ADGRG1, CCDC3, COX6A1, PLAU, REDIC1, GFPT1, DLK1, MYLK, NCBP2, CKMT2, AFP, BCLAF1, IL1R1, FKBP1B, HCFC1R1, POC1A, GP1BA, ATP11B, VPS13C, TENT5C, BCAR3, DPYSL2, SLC6A12, MEGF9, H2AZ1, GALK1, C11orf86, CCDC85C, PHIP, ARHGAP26, PEG10, ALDH1A3, CD247, PIK3CB, IL17C, DHRS2, PSG7, CDS1, RTN2, YJU2, ASNS, UBA52, OSBPL1A, PPDPFL, PTGS2, CPA3, PPM1H, COL6A3, RBPJL, ARVCF, HRAS, MT3, RPL18, PDX1, NUCKS1, FH, EXPH5, KASH5, H4C4, HINT3, GNLY, CCND2, HOXB9, LPCAT4, CDKN1A, CASS4, DOCK7, ACTN2, COL5A1, IL23A, ERF, GREM1, MXI1, VEGFB, SLC25A11, PLP2, CAPN6, ABCA8, SPINK1, MEIS1, FBN2, MX1, TNR, NDUFB5, DNASE1L1, VKORC1L1, TGFBR2, ENOPH1, HBA1, CDCA5, GNG2, ATG16L2, LDHC, DYDC2, NTN3, CNR1, SMC3, USP18, UBAC1, CDK2, CCL4, KDSR, JPH3, RASGRP1, HRK, NPAS1, EXOSC4, DNAAF9, STX11, CSNK2A2, CNOT1, PPFIA4, DUSP10, SEMA3B, ZNF326, CRYAB, PDLIM4, FXN, RACGAP1, CHRDL1, SEMA3E, CHEK1, CCDC93, NGB, ATP2A3, SKP2, PSMC1, KCNF1, YAP1, INTS11, GPAT2, CDT1, HS3ST4, CITED2, CHEK2, HGF, BAG2, PBK, HKDC1, PRNP, ZNF654, AXDND1, TNS3, CREB1, FBLN5, APC, RALGDS, ALOX12B, UBC, ITGB1BP2, GALNT3, MTPAP, TCAP, ETF1, MCPH1, NDRG1, TNP1, SLC25A1, LMNB2, ZNF219, BPIFB3, WT1, FAM110A, KLF10, CENPO, ANAPC13, TK1, COL3A1, TNFRSF21, SBSN, NCBP1, PCK2

Column: 41467_2024_45902_MOESM10_ESM.xlsx-Tab3_GSEA_GMT_Gene_Set-Unnamed_51
Genes (254): KMT2C, PCNA, DHX40, BCAT1, ITGA4, UBE2N, GLA, HLA-DRB3, CAVIN2, FEZ1, PRC1, UBE2S, KCNJ2, CHRM1, C6, CCDC24, ADGRA2, WWOX, ESR2, ZSCAN9, DNMT1, GOT1, GJB2, RDH13, COX7A2, COL10A1, EFNA1, MTCL1, CCDC167, THBS1, GALNT8, TNS4, RNF114, CNOT10, H2BC12, ID4, PAGR1, PROS1, BCL2A1, QKI, NDUFC1, CREM, HSPD1, MAD2L1, EDC4, GRB10, H2BC11, NFKBIZ, ADO, VARS1, MYH3, VIPR1, EXOSC10, TTK, DDX39B, PDE4DIP, ALDH3B1, CYTIP, ABCA12, NPAS2, BIRC3, CAMK2G, CFHR2, NFX1, POLR2I, CHST12, BACE1, TOP2A, NKX2-1, SMR3A, PRPS1, YEATS4, NOL4L, IL27RA, ADRB2, PDP1, H2AC18, PCDH7, BPIFB6, C2CD2, DUSP2, VPS37D, SLC5A6, TUBGCP2, ZNF217, GINS1, PSMF1, CHEK1, CELA1, SPOPL, ZBED2, PACSIN3, HTRA3, COL5A1, RPL39L, ERN1, INHBB, H2AX, PCSK5, MATN2, OSBPL3, SCAMP1, SNX22, RAB34, TPX2, WNT10B, PITX1, IQGAP3, MYOG, EIF2S1, FEM1B, ANAPC15, SLC25A19, TPD52L1, H2BC5, NDUFV2, RNFT2, NDRG2, CENPM, ZFX, KIAA1549L, HES6, CCNB1, SMPD2, ECT2, KCNS3, BASP1, PLK1, TUBB, PLK2, APBB2, CEP112, DRC9, PTPA, NDUFB6, MAP2K1, PLCB1, CSE1L, EXOSC4, CRIP2, SERPINB5, LCP2, QDPR, DUSP14, RPL18A, GGH, ATP11A, MYLK, DOK4, KRT19, APEX1, C1R, XIAP, PIK3CD, JAG1, TFPI2, TMEFF1, FRMD5, HOXD10, CLSTN1, SLC25A5, TRIB3, FHL1, TIE1, PSMD12, ZNF777, IFI27, AEBP1, TRIM47, SPANXA1, MCM7, NCAPH, IGF2BP2, MCM3, SMARCA4, DNAJB6, ALCAM, BLZF1, CRLF1, CCNA2, SPATS2L, LYSMD2, HSPA4L, CTSK, ASAH1, ENO3, ACTN3, CREBBP, CA1, PRPF8, PHLDA1, MAP3K14, IGF1, PURB, NDUFA13, ANO2, FGFR4, CSNK2B, MFSD12, COX4I1, USP46, ITPR2, LRRC8D, CADM3, CCDC85B, STAMBP, COL12A1, JDP2, CLN3, GPR137B, CTLA4, IPCEF1, HASPIN, CEACAM19, ARF1, CCNH, PSMC2, CCDC80, SOCS3, GFER, BNIP3, PTK7, WSB1, EMP3, DHRS3, NRCAM, MMP9, KDSR, PTEN, MUC1, CDK1, CDKN1A, TNS3, ISG20, MYCN, SHTN1, GCH1, CHM, KDM2A, SOCS2, PUS1, ABCC11, OLFM3, EN2, PTPRD, SLC44A4, KLHL21, LRRC14, NPPB, CAPN7, ODF2, CHST15, STMN1, AGO2

Column: 41467_2024_45902_MOESM10_ESM.xlsx-Tab3_GSEA_GMT_Gene_Set-Unnamed_52
Genes (251): GOT1, ATP6V0A4, EGLN3, COL3A1, CAND1, DNAJB9, CRHR1, RANBP1, TBC1D32, HOXD13, MAGOHB, RASSF1, FNTA, PSMD6, CPA5, WDR74, CD47, COL5A2, VASN, SNCG, UBE2D1, ROR1, H2AX, NDUFB7, NRF1, SELENON, ASB13, IGFBP3, ZIC1, TPM2, H2BC12, EGLN1, MAP4K3, POLR2J, FASN, INPP1, MYL9, BAMBI, KRT8, TUBB1, DHRS3, MAPK8IP2, NME1, CLCN3, OTUB1, BLK, MACF1, SOX9, ELN, USP16, CMC4, GGH, KIT, DGKA, LRP12, G2E3, PCNA, SLC16A6, KLHL23, ARTN, ASPH, ACTL8, DBF4, HSPE1, COCH, F2RL1, TWF1, CELA2A, SPP1, DPF2, KDM5A, GSE1, UBE2C, CDC50B, GCNT1, S100A8, OFD1, ARG2, R3HDM2, CCL2, NEK4, ADAM10, MSH3, SQSTM1, PPM1H, TMEM126A, COX15, METTL6, ARPC4, ZNF326, ENO3, HELLS, STEAP1, MAP3K7CL, TRIM27, GPM6A, DNPH1, CCDC80, BAZ1A, WDR82, ALDH3B2, FTO, DUSP16, FKBP14, EXT1, DSG1, HMMR, EGFR, MYL3, ACAA2, NSG1, MRPS17, SERTAD1, HERC6, OR10R2, ATP10D, AK1, YY1, KAZN, ENPP6, PIK3CG, ANLN, MGRN1, SMC4, DYNLL1, PTPRT, TP53, TOP2A, MED1, IRF5, CCDC6, NMT2, CA2, KPNA2, RPL19, SERPINB3, PDE4DIP, SRRM2, C3AR1, DPF3, FADS2, MCUR1, COX7C, STARD5, PSMC3, MAP3K20, PDGFRB, CCT2, COPG1, DPY19L1, RASL12, ITGAV, ALDH1A2, ITPR3, RMI2, DIRAS1, AVPR2, ZWINT, RB1, ESPL1, SERGEF, GSN, ESM1, E2F6, CCNH, DZANK1, DAPK2, SLC38A5, FUT8, MMP10, PDXP, TPTE2, CYP2C18, PYGM, MTFR2, ECT2, TUBA4A, ABCB6, ADORA1, PSD3, TIMP1, PIPOX, RAB3IL1, C16orf78, ABCG4, JUN, CCN5, ATL3, S100A13, SLC25A6, RPL10A, PIK3CD, ULBP1, STAR, HES1, TGFB2, GAGE2C, ISCA1, KIAA0319, CHAC1, NSD2, PTEN, SESN1, SIRT5, OGDH, KLHDC10, PLEKHO2, H2AC6, TNFRSF21, CLK1, H4C8, NSD3, PBK, GAS2, ZMYM2, CMTM7, EFHD2, API5, ANAPC2, DTL, HGF, EID1, H1-2, HES6, TMEM100, DDIT3, N4BP2, RFC4, DLGAP5, RNASEH1, LIMCH1, KCTD15, PKP1, CTH, BPIFC, TFRC, COLEC11, FTSJ3, SNX8, SNU13, CTBP2, APH1A, FANCI, PLS1, CLN5, MYH9, TGFB1, GTF3A, NRAS, CLDN9, TPX2

Column: 41467_2024_45902_MOESM10_ESM.xlsx-Tab3_GSEA_GMT_Gene_Set-Unnamed_53
Genes (254): ARHGDIA, COPS5, GRAMD1B, MAN1B1, RCAN1, TYRO3, CCDC88A, NHLRC3, NDUFB8, TMEM37, EDNRA, RPP25, CLN6, LBH, HDAC1, BCL7A, RPL21, DLL3, NIPA2, CDH11, PMPCA, NLGN4X, COL4A5, RPL26L1, FAM3C, ALDH9A1, HPD, ACAT2, AXL, MCM5, MYLK, PYGM, MMP1, CPLANE1, PSMD2, CCNK, CDC123, OLIG3, EVC, CSTA, PTBP2, CCND2, IGFBP5, ROR2, ITGA6, IRGQ, MAP1S, CXCL5, CA4, CDC14B, DPH3, FAM162A, DUSP4, GSN, PKN2, CTNNB1, PRRC2C, RBBP4, KLF2, CD24, EIF4EBP1, GOLGA4, COQ7, HEXB, C1S, DUSP6, VCL, EGR1, NFIB, RBM10, MUC19, PDK1, BNC1, RRM2, SIPA1, SOX10, YBX1, RRBP1, NUPR1, SS18, DPYD, AEN, SKP2, COL7A1, ACSL3, TBX5, PRKCD, IFIT3, MAPK14, H3C11, ZBTB17, KRI1, TAL1, B4GALT1, GABRB1, BPY2, ADD1, SRPK3, CYFIP2, KLHL11, WNT6, CNOT6, TFPI2, RPL13A, PSMC4, GRB14, NDUFA2, CYB5R1, SEMA3D, EVI2A, NFKBIL1, TOP1, RNMT, RPA2, RUMY1, FABP5, ASS1, MPZL1, PSMC6, STOML2, AQR, STIP1, VAMP3, TSGA10, KCNS1, CHAMP1, B4GALT6, CYP2C9, RB1, PDP1, BBS12, HS3ST4, MAGEC2, ATP2A3, LBR, ZNF804A, RUNX1T1, KLHL10, AARS1, DNAJC10, CHI3L1, UNC5B, BCO2, CIDEC, STC1, BCAN, ZNF664, NSD2, EIF2AK3, ST6GALNAC5, SHMT2, RASSF4, GAR1, PSMC3IP, DNAJA2, BTBD3, CDK4, RGS4, CDC25C, POLR1G, ACTL6B, KRAS, EID2B, COX6A2, IRX1, TTK, DCX, ZNF585A, MYH7, HMGB3, ASB4, CHST2, LRPPRC, GPM6B, ZFP90, EPM2AIP1, PITPNM3, FZD5, CCNE1, LGALS3, ARG1, NHLH1, ANAPC4, CCDC107, FHL1, BPTF, MED12, POLR2K, BSG, ARMCX3, ARHGAP17, SGO2, ADM, PCBP3, FBP2, PIK3R1, CDC25A, TGM2, MDFIC, HIVEP3, EPB41, EID1, ANKRD52, NAMPT, TNNI2, ITGA5, CASP8, UQCRFS1, DAPK3, TPX2, CHRNG, DUSP2, EIF6, HSPB1, DNMBP, SH3GLB1, OLIG2, KCNN3, MDH1, XG, KRT7, MKI67, HIGD1A, MICAL1, UQCC1, VPS28, SLC29A2, IL10RB, LY96, PRDM1, GSTT1, OTUD7B, C3orf38, PAN3, GUF1, HMGB1, NR0B2, CCDC88B, CUL7, SMURF2, DGKQ, PFAS, MAGED2, FOXK2, CTDSPL2, ALYREF, G3BP1, CLPTM1L, SLC27A2, VEGFA, SLC6A6, GGCX, RAB13, AP5Z1

Column: 41467_2024_45902_MOESM10_ESM.xlsx-Tab3_GSEA_GMT_Gene_Set-Unnamed_54
Genes (248): LMNB2, GPR6, SYNPO2, TNNT3, SASS6, ARCN1, PAX1, ZNRF3, ACY1, IRF1, SEC61A2, UBE2D3, LHX2, FAM3C, PABPC5, OAS3, NQO1, IL11RA, BOP1, COLEC12, CWC22, TMSB10, TNRC6B, WNT9A, PSMC5, NDUFB9, FKBP4, CHDH, H1-10, GRB10, SDHC, CD58, YY1, EYA1, IARS1, IFNGR1, XBP1, ALDH1A3, PIP4K2B, GUCY1A1, ARHGAP19, FUT4, RPS19, FANCG, OPN3, PDZK1, OLIG1, CDC42EP3, RAD51AP1, MYOG, GNPDA1, RPS3A, TNFAIP3, DDR1, FUCA1, PRUNE2, BTG2, C12orf75, ETV1, HRK, DDX39B, AURKB, FGFR4, MAK, DEPP1, NCAM1, IFI27, MAN2A2, CDC20, H2BC21, EGFR, PCBP1, CD40, CRB1, LAMB2, B4GALT1, CLCA1, POLR2L, CIRBP, RYK, CCNA2, SPDL1, B3GNT3, ZNF529, AQP1, KDM5A, MAPK9, MDM2, GCH1, HCLS1, LDB3, ORC3, RHOQ, OTC, TMEM230, FRG2B, LTO1, BCCIP, DEDD, EMD, KIF11, NOL6, AGO1, ANXA2, KPNA2, ENC1, NDN, COL12A1, RC3H2, LAMB3, IER5, FOXO3, ITGB3, MRC2, CNST, ELMO1, MED14, PARP12, S100A6, EED, BCL7B, VEGFA, CXCL5, RBM14, SRSF1, DUSP2, DCK, HMGA1, DPYD, COMP, CYP46A1, SLC35A3, PTGER4, GRK2, SLC2A3, RPIA, KLHL13, PTMS, DUSP3, CXCL10, BRDT, KRT18, HRCT1, NLN, TMEM106B, GAREM1, PGLYRP2, CD2AP, TCP1, COX11, KLF4, DPYSL3, VMA21, LYST, MAPK12, MYH7, TRIM36, KERA, KLRC1, COXFA4L3, RANBP1, TLR6, PDGFD, TMCC3, PLK2, GNL3, KCNH2, PNMA3, PSMC2, HLA-G, ERCC2, KREMEN2, LAMP1, PHKA1, CXCL12, HMGN1, IKZF3, SMARCA2, ARHGAP27, TOR3A, DBF4, GEM, PCNX2, TRAPPC1, PTPN6, ZNF75D, GSTO2, SLC1A6, WIPI1, ZNF292, CFAP184, BRCA1, LSM14A, FAM241A, PTBP1, CEP70, SLC38A1, RAB3GAP2, CAMK1D, TMEM40, CCNT1, ANGPTL2, MICAL1, MFNG, SLC8A1, CD14, DUSP5, PABPC1L, VWA5A, LGSN, EPAS1, C3, SMAD5, MTSS1, CDK2AP1, BDP1, CRISP1, PROX1, MAGEA9, COMMD3, TULP3, PIK3R2, CDK1, EEF1A1, BCAR3, C17orf78, CCT2, RNF113A, KIF4A, ASRGL1, IL24, MAP3K7CL, DNAJB6, POLA2, ANAPC5, SERPINE1, DCTPP1, BCL2, MAP4K1, ADGRA2, CYP4F2, PMPCB, EIF4EBP2, THBS1, ALDH3A2, TMEM70, NFYA, PDE4C

Column: 41467_2024_45902_MOESM10_ESM.xlsx-Tab3_GSEA_GMT_Gene_Set-Unnamed_55
Genes (243): CCL2, ATP5MC1, VCAN, HSPB1, TYMS, HIVEP3, BCAM, LARS2, HMMR, CDH13, KLRC1, BSND, JUNB, EZH2, PRELP, SCD, MUSK, ARGLU1, AP4B1, APRT, ARIH2, PRKAR2B, RPL23, HSPA5, FGGY, ADGRL3, DOCK7, FAN1, SNX7, VLDLR, SFI1, MRPS2, CPS1, RPIA, RASGRP3, RNPEP, DYRK1A, GM2A, MMP23B, GATAD2A, NOTCH2, TOP2A, SPOCK1, SAXO5, ST6GALNAC4, ARL3, PERP, MAPT, IP6K2, TREM1, VEGFA, TST, CREG1, KLRF1, CXCR4, GRSF1, KRT19, SFSWAP, XIAP, PIP4K2C, ANKRD39, UBA52, HSPA13, DUSP4, CDCP1, AFAP1L1, ITK, TNFAIP3, MLLT1, EMILIN1, POLE4, ZNF337, ZNF518A, CDKL2, ZKSCAN8, MMP3, TNFAIP2, GASK1B, BCL3, ATE1, PPARD, KLF1, POP1, RBPJ, REV1, GLA, MED17, SPINT2, NDUFB10, OLR1, MARCKS, CACNA2D1, PCBP2, MYOD1, HSPA4, IGF2BP3, ACTL6A, MARCHF2, SPDEF, FGF17, RPL10A, TK1, NKX2-2, HS3ST3B1, PLK1, SORT1, IGFBP3, COPS7A, OR1D2, TH, GALM, S100P, AMMECR1, SRSF1, CA2, COX6A2, HLCS, CTAG1A, PLAAT2, PTGFR, GTF3C4, CLEC4E, CD36, TACSTD2, CCT3, MBP, MAP4K4, DHDH, SUPV3L1, CETN3, TMX4, PKHD1, CDC25A, RTL4, CCP110, B4GALT5, CCN1, CWC15, AURKA, CCNF, TP53, PAX8, LTBP2, PDE4B, SLC7A6OS, BTG1, E2F3, SELENOW, ATP6V1B1, ALKBH7, FANCI, POLD1, PDS5A, PPA2, EHD1, C3AR1, PRDX1, SKAP1, DNAJC3, GPC4, FAT4, IL24, PTPRR, MYLK, CCNG1, PAMR1, IMPA2, PIGP, CXCL12, OPTN, INPP1, MCM10, AP1G2, PRDX6, SLC5A6, HSF1, FOXO4, CLCNKB, PPP1R3D, ANKLE2, FBL, CLASRP, CD248, RPL6, EIF4ENIF1, MAD1L1, YIF1A, PPP1R17, DDR2, SRSF9, IL6ST, C1R, KLRC4, ITGB1BP2, UBE2E1, GULP1, LOX, DAG1, AAK1, SMC2, GALK1, EEF2, COL5A1, TMBIM4, DOCK4, RNF114, DCX, TACC3, SOD3, HMGA2, MCL1, CMYA5, ARHGEF38, PF4V1, CRABP1, BMP2, SRPRB, TPPP3, CFAP410, PSMA6, GSN, TCTN2, GTF2I, ANLN, TCF21, TIMP3, SRSF7, PAN3, CDH3, C11orf24, PSMC6, PROK2, DDR1, LGALS1, DCXR, F2R, EXOSC9, PALM, ATP6V1F, LMNB2, SLX1A, MESD, COL27A1

Column: 41467_2024_45902_MOESM10_ESM.xlsx-Tab3_GSEA_GMT_Gene_Set-Unnamed_56
Genes (251): PRDX5, ABCC4, VWA1, KIF2C, ST13, ESPL1, METTL26, ERBB3, DEPTOR, CA8, KCNN1, HIGD1A, FBLN1, SPCS3, USP7, CKM, COX7A2, BMP7, RPS27L, UMPS, SORD, ITGAL, HMGB3, DDX23, HSPB8, SACK1H, TMEM45B, UGT2B4, MAN1C1, CLIC6, CD101, ROBO4, CCNA2, MED24, PSMD1, TMPRSS3, TNNT2, SRSF2, ATM, ARHGAP1, OR6A2, TP53, SATB1, UBE2S, BCL2L1, PTN, CDH3, CDKN2B, PLIN2, EDC3, TSPAN8, DCAF7, DHRS3, MT1E, IRAG2, CDC37L1, CSF2, HEMGN, NME5, DUSP1, OLFM3, BID, CXCL8, NEBL, GNG12, TRIM38, AQP4, C1orf146, CDC27, PHF20, PRIM2, BOLA1, SAC3D1, EGFR, PMAIP1, DTX4, DUSP5, RAD21, XIRP2, RNASE4, SERP1, CADM1, CNTNAP3, DKK3, COPS4, SLC6A15, ORC1, CADM2, UNC5B, CHM, MTERF3, VCX, ISG15, SOX7, CITED1, EBF1, ZNF33A, SLC25A27, ZNF367, ATP5MK, HLA-G, ISG20, CREB3L1, KCNJ10, RGS3, CPOX, EFTUD2, LGALS3, HSPH1, ELAVL4, IL22RA1, MDC1, DDIT3, TOX3, TWF1, KATNA1, RAD51, RCHY1, SLC30A4, RPS6KC1, TEC, GPX8, TCF7L2, NRDC, JUN, QPRT, SELENOW, MCM2, TTLL3, VPS37B, SMPX, CCN2, FGF11, ZIM2, ARL4C, DMPK, COL4A5, GYG1, REL, SLC2A3, BCAT1, ATOX1, CPE, MYT1, BMP1, NAB1, GNAI2, COX7C, POLA1, DICER1, CYP2D6, MYL3, MYC, CERS2, NEB, TRAM2, BMP4, URB2, OGFOD3, CDC40, DAP3, ANKRD11, NKX1-2, RHOA, SLC30A1, STC2, CD2BP2, CCNE1, LYPLAL1, C4A, P2RY14, NCF1, POP1, SEMA4B, LMNB1, CCNE2, PTEN, PIR, NRAS, PLAGL2, KRT75, ARL2, ADGRG1, C3orf62, POLR2H, PIGW, LRRC31, TASOR, TRIP13, CDC6, DNAH17, MC1R, CENPN, TTI2, WARS1, ELOVL2, MDM2, HEATR1, C3, SERPINA1, GSR, SLX1B, ADCY9, HDAC3, NCK2, BAD, TTK, LIN7A, CAD, AGT, STIL, CABYR, CCL2, ALDOA, RACK1, KLRC4, EFHD2, RHD, H2BC5, ADRB3, IFIT2, SAT1, TNFRSF1A, SNTB1, ADD1, SEMA4D, EVA1A, TAB3, ME1, IL1RAPL2, EED, PPRC1, PRKAR1A, HSF2BP, CDK2, CCND2, NDUFC1, CAP2, KIF11, VPS26B, ADA, IGFBP5, EEIG2, MED8, IER2, PRKCQ, CCT4, SERPINA3, TUBA1A, FABP3, RBMY1A1

Column: 41467_2024_45902_MOESM10_ESM.xlsx-Tab3_GSEA_GMT_Gene_Set-Unnamed_57
Genes (238): DKC1, UNC45B, SAMD1, SELENOP, RPL3, BIRC5, PDE1A, GNS, ZFP36, DBF4, DLD, MSX1, MESD, C4A, ODAPH, LRCH4, UNC5C, CPVL, RPS6KA2, HTN1, AMY2B, PPP1R1A, MCAM, KAT2B, NMRK1, TNFRSF25, RPS3, CDC20, KANK4, ITGB1, PTPMT1, CXADR, VDAC2, H4C8, CLPS, TXNDC5, KRT8, SULF1, NRP2, PHLDB2, CSTF3, CCNE2, HTRA3, CD70, NPM1, SEPTIN8, MYL7, BAIAP2, POU2F1, EGFR, RCHY1, HDAC8, UBE3D, VWA5A, CRYBG3, ECM1, ANGPTL4, CDCA2, RRAGD, S100A1, DNAJB4, PTMS, EIF3A, NDUFC2, PSMB2, SOHLH2, PCF11, PIMREG, TRIB2, TRIM5, TCF7L1, IL32, GRWD1, TNFSF9, MYO1G, GFUS, DMD, EEF1E1, C10orf120, IL12RB2, CYP2C19, ASTN2, C4orf46, JADE2, MMACHC, SKP2, SIGLEC5, NFE2L2, SAC3D1, LMOD1, EFNA1, KIF23, CELSR2, CA2, REL, IFIT1, HOXA1, INCENP, NRTN, SUMF1, SAXO6, SMYD3, AFF3, KRR1, TEK, RIPK4, BACE2, IGFL1, LDB3, EGR3, TOE1, AARS1, FBN2, SUCLG1, DACH1, ESRRG, ATP5F1D, SRSF7, CCT5, IL1B, PRR7, ARHGAP35, AKIRIN2, OCEL1, SIVA1, DIO3, TMLHE, KYNU, INKA2, TYMS, NXF2, SV2B, C20orf173, GJB5, THY1, LAMA2, GUCY1A1, SRSF3, PNPLA4, PRTN3, CD36, CSRP2, TIMP2, SMNDC1, MYL11, POLR2F, PLEKHA2, COPS2, UAP1, EVI5, NCOA2, MTO1, CLCA1, FGF6, ARMC7, UBE2C, ARL6IP6, INSC, SLC35H1, FAS, ELF4, DCLK2, PSMD2, CCNG2, DUSP5, CDK2AP1, PBX3, FCGR2B, CDH4, PEX2, SLC18A2, EHD4, CTSC, DLGAP5, NEBL, RAPH1, HNRNPC, GGT1, KIF20A, UPB1, CADPS2, ATP11A, CEBPG, SLC29A1, RARA, FAM241A, DDX25, IRAK4, ATP10A, CHRNG, IPO7, MLH1, TP53BP1, GSE1, UGT2B7, PNPLA6, KRABD3, TMEM45A, TM7SF2, SIX2, CA9, CHD8, IER2, PRDX1, RAD51D, DUSP21, CDKN2C, CD47, RASGRP3, PRPF18, GADD45G, NKX2-8, EGF, YKT6, TRIB3, TNS1, CD82, COX11, SYNJ1, GEMIN5, MTAP, MORC1, KCNS3, MCHR1, NR1D2, CEND1, CEBPA, CREBL2, NT5C3A, DDX39A, MAT2A, RXRG, H2AC25, PLOD2, DUSP6, WLS, AP3S1, IMP4

Column: 41467_2024_45902_MOESM10_ESM.xlsx-Tab3_GSEA_GMT_Gene_Set-Unnamed_58
Genes (234): SLITRK5, ORAI3, GDAP1L1, KAT6B, TRMT6, ZXDB, GRWD1, LAMA1, TIE1, FGF5, NUDT1, NEFL, RFC4, NDUFS6, VEGFC, IDO1, ITPR2, MAP2K3, DCTN4, IFI44L, TK1, BAZ1A, FBN2, HSPA6, TOR1AIP1, FKBP11, HSPA4L, BCAM, APOBEC3B, CSTF3, SPTSSA, TMEM187, SLC25A46, GNA13, PODXL, DUSP7, ACYP1, BPNT1, SIK1, TTN, AQP3, FOXP2, PTGER4, RFC5, STOM, PHLPP2, CENPA, BLM, C5AR1, APOA4, GZMB, JAKMIP2, BARD1, SARS2, DUSP10, NRAP, CFLAR, SLPI, KLK8, CAVIN3, ADK, CDS2, MLLT1, C6orf141, ARMC8, H3C10, DDX27, EPS8L2, EIF4EBP1, MYO1F, ITGB5, BAIAP2L2, CDKN1B, OAS2, CACNB1, ECM2, PNO1, EGR2, TIAM1, GADD45G, TOP2A, SOX2, ABHD2, KDM4D, FHOD1, IL17RB, RNASEL, COMT, PDE1B, DCAF17, GAS2, ETV1, CCND2, ZBED6, CCSAP, YAP1, IL7R, RBM4, PTPRU, SRSF4, CDC5L, DIRAS1, FKBP5, SF3A3, DNMBP, AGL, ATF3, LAMA3, RTN1, ARHGAP5, GPX4, KPNA2, KLHL9, DAPK3, MTARC2, MYC, LRIG3, GNA11, CCNG1, VLDLR, ANKRD36, ELMO1, C10orf53, EHMT1, S100A3, AP3S1, AURKB, SNAPC4, RTN4IP1, KLF5, ZWINT, PCM1, MET, RPS2, FBXO3, CCT6A, CREBZF, BTG2, FHL1, ZNF600, RNF19A, PSMF1, LIFR, NR6A1, CNTNAP2, RPL3L, CENPN, MTOR, COXFA4L2, VSTM4, COQ2, CITED2, LSS, BBOX1, DLAT, IL1RN, TLL1, CDC25A, CSRNP1, CD37, PSMD3, MRPL20, TEX15, CAV1, FRMD8, UGGT1, NTRK1, AMY1A, PRMT6, HSP90B1, TACC3, ARMC1, NARF, LAMA2, DYRK1A, GAGE4, CRMP1, IGF2R, NMB, SLITRK2, INTS7, DSP, KATNB1, MYBPH, HNRNPK, SUCLG1, MZB1, CSF2, C4A, MEF2D, PSMD12, ASS1, CDK6, EREG, ATP11A, MAN2C1, IL1R1, SF3B6, GABRB3, UGP2, RNASET2, HLA-DQA1, SPON1, AKAP12, EHBP1, ATP2A1, HOXB1, CDCA4, UBE2D1, CDS1, PHACTR2, CCDC144A, NDUFS1, ACSL4, POU4F3, PRRT4, DGKE, GTF3C5, C5orf15, GAS1, SLC35B1, RELA, BUB1, TEX44, S100A6, TUBB4B, EHD1, TCF7L2, TMEM132A, TMEM176B, SASH1, ADCY9, EIF4B, NFIL3

Column: 41467_2024_45902_MOESM10_ESM.xlsx-Tab3_GSEA_GMT_Gene_Set-Unnamed_59
Genes (229): HMGCS1, POGLUT2, SOD2, SRSF5, MAP3K7, PSMD6, FRZB, MFSD2A, ADAR, H2BC9, FKBP10, RYR1, MAX, CST3, DSCC1, DUSP8, CYCS, ZNF416, ASS1, TMEM39B, PARL, NRXN2, SHC3, CSNK1G3, TFAP2B, RAC3, MYCN, AKTIP, EDIL3, S100A2, NUMA1, BBS7, GYS1, PARP1, BCL2A1, FUT4, MCM2, PLEKHA5, TOX, CLDN15, LAMP3, FGF12, IL1RN, UBR4, CEP350, NFYA, CD24, PPP2R2A, MEF2C, CDC25A, EML1, EIF2AK3, PTEN, CLIC3, NUDT5, PUS1, CHEK1, TSPAN17, PPP1CB, CTSH, CCT7, MRPL13, ANKRD49, COL2A1, CEMIP2, BMX, CHKA, AAAS, UBE2H, LYPD1, FANCC, HEXIM2, APOD, HMMR, IGFBP4, IQGAP1, SDCBP, NCOA6, PRKAB1, EGFR, DYRK2, FGFR2, PLPP1, DGKQ, KIFC1, PROP1, SF3B5, KY, BCL2L1, HOXB2, NQO1, KDM5B, DHRS3, ALDOB, HACD3, GUCY2D, PIPOX, SLC38A1, SLC2A3, ZZEF1, HAPLN1, TRIM8, HNRNPM, NDUFS2, NME7, TOPBP1, EPB41L3, LSM1, ATP10D, GABPA, SERP1, UNC45B, CD44, CDK2, RANBP17, EIF4A1, TPD52L1, MTF2, NFIB, SLC5A3, E2F2, BIRC2, TNK2, EXOSC9, NOAZFP, CHRNA1, ZNF770, ZNF561, CDCA5, CDC7, MYO10, DCAF4, TPBG, IER3, RGMA, MYH1, ENPP2, ETV1, CEACAM1, RPL4, CRIM1, PNO1, SLC25A11, NCOR2, TOP3B, STPG4, CLCF1, IGFN1, PRMT8, PLOD2, NDUFA7, KIAA0513, GSN, ATP1A1, RPRD2, MLX, DUT, PSMD4, ITPR3, CPSF3, ELAVL1, FDPS, UNG, LMAN1L, ARPC2, TIMP3, NDRG2, IL22RA1, NTRK2, TIMP1, POU5F1, AKR1C3, JMJD6, LCK, GCLM, SF3A2, NAA11, CYP24A1, BAK1, NTNG1, C5orf24, CTBP2, TOP2A, CCL20, RDH10, DNAH5, TRAM2, RIPK2, CTIF, PLK4, PLCL2, FBN2, ARF1, LIMK1, TSPAN3, RBM24, STAU2, TIMM17A, CBFA2T3, CDK11B, MARF1, CEP120, TRPM4, RPLP2, HDAC11, CCNG2, EIF4E, METTL1, AK7, HEATR6, RRM1, NIBAN1, VCP, PTGER3, ECM1, SBF1, TGFB2, MMGT1, RGS2, ITPKB, CALM3, CHRM2, IFT81, GTPBP4, KCTD1, C1GALT1C1, PDPK1, MAST2, RNF128

Column: 41467_2024_45902_MOESM10_ESM.xlsx-Tab3_GSEA_GMT_Gene_Set-Unnamed_60
Genes (225): C1S, STEAP3, LOX, RNASE4, HGH1, PEG10, DES, ATP5PO, PLOD2, POLR1H, MACROH2A1, MET, CAV2, MDFIC, NASP, CREBRF, KIF5B, CORO1A, NOVA1, GNG8, FZD1, DOP1A, MCU, KAT8, RBAK, SNW1, DCBLD1, ARL6IP1, ENO3, NPY2R, SLC6A8, CAND1, AGRN, MYC, SFN, CARNMT1, GGA2, INHBA, AKAP12, CDYL, PPM1J, PIK3CA, FKBP5, MAP1A, FOSB, CELSR3, USP16, SLC16A4, CLMN, GUCY1A2, TOP1, RAPGEF3, PUM3, TRIP13, FABP5, CNN2, CPSF2, TRIM27, TFF3, FHOD3, DUSP7, SSPN, RXYLT1, NFKBIE, FH, CTSD, IL1R1, LEF1, STX1A, NET1, AKR1C1, SESN1, PCARE, ANKS6, RBBP6, CDK12, TOR1AIP2, SRSF6, SNRNP40, DNAJC22, ASF1A, TRAM2, APCDD1L, EPAS1, GHRL, ORC1, MORN2, TMED9, CNTN4, ATP6V0A1, CACNA2D2, CASP3, EIF2S1, DUSP9, ERFE, STAT3, TRIM22, IGF2BP3, ST14, GOT1, NT5DC2, HLA-DOA, HINFP, CSNK1D, WNT11, MACC1, ZNF664, SELPLG, SPATS2L, CREM, STAT6, ANGPTL3, NDUFAF6, STOX2, TWIST1, CCT8, FBXO7, ACAA2, G6PC2, CANT1, CCDC71L, ENTREP3, PSMD5, DNAJB2, STOM, MPHOSPH10, PDIA3, PTPRD, TLE3, ANKRD13B, NTRK3, BCAR1, C4B, NOS1AP, GAK, BRIX1, NKAIN4, EFNA3, MCPH1, SHISA6, GBX2, CD48, MN1, RGCC, MYCBP2, GPR12, NPEPPS, ANXA1, EXT1, QSOX1, SIX5, CYP4F3, EPB41L4B, RASSF3, EGR1, TM7SF3, MTRF1, NXT2, SBK3, PSMA4, SIAH1, ELF3, DCX, WNT10B, RASAL3, CTTNBP2, STEAP4, ARPC5, TSPAN4, LIG3, DHODH, LMO2, PFDN2, SGK1, GNB1L, NDUFA9, FBXO17, LGALS7, HACD4, DNAJB1, DBNDD2, CDH4, HNRNPU, C5orf24, DNASE1L2, CTNND1, CUL4B, MC5R, THBS2, CUL4A, MAFF, ATP2B4, SPCS2, PCNX2, MCM10, GDI2, IGF2, MYBL2, ZNF107, TSSK6, NDRG1, YY1, IGFBP3, IL22RA1, ENPP2, GSTM4, NDUFS3, ABCD4, EBNA1BP2, MAPK13, BPGM, RPL5, ARPC3, NELL2, RHOF, CES1, MZF1, SLC25A12, RPL17, REDIC1, PPM1K, COPZ2, ATP6AP1, EIF4ENIF1, CH25H

Column: 41467_2024_45902_MOESM10_ESM.xlsx-Tab3_GSEA_GMT_Gene_Set-Unnamed_61
Genes (224): BCAT1, MPC1, TRIM28, CEP43, ANKRD1, INTU, IL33, FGA, TSC22D2, ATP5PO, FLT3, ECSIT, CHCHD10, DCHS1, CCNF, PRKCB, SLC16A1, MLLT6, ME2, STAG1, FGF14, LPGAT1, TRIM38, CXCR3, CPT1A, TGFBI, RPL6, CRACD, OTX2, HSPA9, F3, IKZF1, TXNRD1, ELF1, EPHB6, ROCK2, CCNB2, ADAT1, PTP4A1, GMNN, ELF4, TIMP3, STEAP3, BCO1, ATP6V0E2, HDAC4, CASP1, HMGA2, UBD, CYLD, GUCY1A1, PDE4DIP, H2AX, MAPK8, MGST1, POLR2A, CD52, COL25A1, RBM15, AKT2, SOCS1, PLK2, BUB1, ANAPC13, PLK4, ECM1, UGCG, EVI5, OXNAD1, CUX1, TOP3A, CASP2, NSD2, SMAD3, PDZRN3, STAM2, TNFAIP2, CTR9, CDKN2A, CYP20A1, ASAP1, ANKZF1, IL6ST, CCNK, ZDHHC17, NOTCH4, DHRS1, IER2, ARPC4, SMARCB1, SLC6A6, FMR1NB, VGLL3, LOXL1, CASP8AP2, AEBP2, CDC20, RTL8C, CDC25A, CYTH2, FBXO2, NPTXR, LDHA, SMARCD3, NDUFV2, GSG1, C4B, EXOSC2, CHST15, TLR9, ITGBL1, TTK, ETV1, MICAL1, CDK6, BMPR1B, NDUFV1, LRPPRC, CKLF, MAP4K5, TATDN2, NPAS2, RAD52, CNN1, CCN1, KAZN, IFITM1, FOXA1, COX6C, LGR5, CDK9, DDAH1, CARHSP1, TNNC2, GGA1, CXADR, STK38, FYN, STXBP3, SERP1, NPIPB3, MT1E, ANLN, DNAH2, EFNA4, JPT1, MINK1, MLANA, NR4A3, HSPH1, SDC1, NIPSNAP1, CDT1, SPRY4, DNAJB2, USP22, RAX, ZNF367, WSB1, CDC123, PLEKHA5, INHBA, PSMD7, SRSF7, HDAC5, CUL7, ALG5, AMPH, MTIF2, MT1B, CLSTN1, SLC25A3, DNAJC24, GDF6, PIK3R1, TLR8, TMEM17, CA12, TLE2, SFN, COL1A1, TACR1, RRP36, STMN4, RPS3, CD55, INSL4, NUP98, NCAPD2, SEMA3C, RFC4, DUSP8, ADGRF3, WASHC3, TBK1, TIAM2, ARRDC4, CCDC144A, PCLAF, PLIN2, RPL15, TUFM, NDE1, H2AZ1, WRNIP1, BRCA1, CYP27A1, TMEM68, HLA-DOB, OAS1, COX7A1, KDM4B, RPS6KA2, EXD2, CMKLR1, INPP5A, PRPF31, H2AC6, TPI1, L3MBTL4, H1-0, COL3A1, DNM1, DIRAS1

Column: 41467_2024_45902_MOESM10_ESM.xlsx-Tab3_GSEA_GMT_Gene_Set-Unnamed_62
Genes (223): ELOVL6, CCN1, MNS1, CRIP3, DEPP1, ST7, SSH1, VIRMA, APLP1, HBEGF, TEX55, ZFTRAF1, PRIM2, MAPK13, AP2M1, CYP2C9, TFDP1, STAG3, FZD2, SMYD1, CSNK1G2, PHLDA1, VCAM1, CYP2S1, HEBP1, VWA8, AP1M2, CD83, ITGB4, SFXN2, MORF4L1, KDM2A, LRRC70, SDC1, SERPINE2, CASQ2, CSRNP3, EVPL, PRP4K, ZNF615, TINAGL1, SNRPG, RBBP9, RABGAP1, AURKA, CCND1, SNW1, CTSC, CYTH3, MC2R, BUB1B, VGLL3, PDK3, DLAT, FZD3, INSM1, GPM6A, OXA1L, S100A4, CD1D, PIGL, EWSR1, CD58, KIF15, SRP19, CD99, ADAM17, PHYHIPL, NCDN, GMPPB, JARID2, OTP, TNKS, RREB1, PA2G4, ODF2, RFTN1, GLRX2, RBBP8, NDUFS4, STEAP1, CD9, SDC2, ECPAS, MLANA, CCNG2, COL4A3, CELA2A, C6orf141, LRIG1, KCNH1, CDADC1, TOMM7, SSTR5, PLEK, NUTM1, SLC24A3, BIRC5, VPS25, GAD1, RTN1, RPS4Y1, GGNBP2, INSR, NSD3, IL1RN, XPOT, LIME1, GNAZ, MIS18BP1, DNAJB4, PAFAH2, CPN1, MAG, FIP1L1, ASCC3, OLFML3, FOXJ3, PPP1R1B, CCDC50, PSMB5, IL23A, C14orf132, NDUFS1, EFNB3, CPAP, DDIT4, BCL2L1, PNO1, GPX1, CFHR1, PLK2, GINS2, PPBP, DOK1, RPL7, HES6, VCP, ATP6V1C1, ASF1A, ZNF704, CHN1, CYREN, PUM3, TWF1, KCNJ2, CDC16, ZFP36L2, NOL4L, KLF11, GNA14, TMEM59, RPS6KA5, MOCOS, CYP7A1, DENND2B, RABGGTA, SLC16A1, CD53, CITED2, JAG1, CEBPA, ANXA3, GNE, PLCG1, ATOX1, FGF7, UQCRB, F2RL1, PDPK1, ZNF76, CHD7, FOXO1, SPAG4, SLIT3, HMMR, PLK1, POPDC1, PSMD8, RAI2, DIS3L, RPL36A, G6PC1, ASIC1, EGF, LONP1, ITPA, CA9, FLRT3, GTF2I, NUPR1, SNAI3, CBX5, PPP1R15A, SACK1H, KCNA2, C4B, MT1H, GOLGA8A, ENDOG, SLC25A4, FAH, TAF1C, TNFRSF25, H2AC7, OLFM1, TEX15, HLA-DRB1, TMEM176B, TDP1, CYP26B1, ATF2, MTMR4, ERBB3, PDK2, EPB41L4B, CENPF, CCL4, CFLAR, HSPE1, PRPSAP1, SLC25A20, POLR2B
